Source: Rummagene, which extracts columns of genes from supplementary tables. Genes are given as human symbols even where the study used another organism, and not in the table's order.

Genes (12): TTR, MUC1, COQ7, AZIN1, ABCC8, PDP1, FAM20C, PRKACA, MFAP1, FGF1, CCR7, GNAI3
Column: Table1.XLSX-Supplement_Table_1-Unnamed_103
Caption: Click here for additional data file

Genes (12): MFAP2, PDP2, ACACA, SLC25A21, PRKACB, IL17C, MUC12, FGF10, VNN1, CYP1A1, GNAI3, HABP2
Column: Table1.XLSX-Supplement_Table_1-Unnamed_104
Caption: Click here for additional data file

Genes (12): VNN2, MFAP3, OGDH, PRKACG, ITPR2, MUC13, RACK1, IL23A, HMSD, FGF11, PPARD, CYP1A2
Column: Table1.XLSX-Supplement_Table_1-Unnamed_105
Caption: Click here for additional data file

Genes (12): MUC15, ITPR1, RXRA, FGF12, RACK1, CCR5, DLST, GC, KERA, HPSE, MFAP4, CYP1B1
Column: Table1.XLSX-Supplement_Table_1-Unnamed_106
Caption: Click here for additional data file

Genes (12): HPSE2, FGF13, IL7, CYP27A1, PPP2R5D, MFAP5, KHK, SUCLA2, MUC16, LRAT, GOPC, DLAT
Column: Table1.XLSX-Supplement_Table_1-Unnamed_107
Caption: Click here for additional data file

Genes (12): FGF14, MUC17, AMN, SUCLG2, MFGE8, PDHA1, HRG, PHKA1, STX1A, CYP46A1, EPOR, GOPC
Column: Table1.XLSX-Supplement_Table_1-Unnamed_108
Caption: Click here for additional data file

Genes (12): CCL13, MUC19, MGP, HTRA1, PHKA2, FGF16, GRID1, SCO1, CYP4B1, PDHB, RAPGEF4, PARP9
Column: Table1.XLSX-Supplement_Table_1-Unnamed_109
Caption: Click here for additional data file

Genes (12): IL2RG, HTRA3, CYP4A11, KCNC2, GRID1, MUC2, MMRN1, BCO1, FGF17, SCO2, PDHX, PHKB
Column: Table1.XLSX-Supplement_Table_1-Unnamed_110
Caption: Click here for additional data file

Genes (11): IL31RA, SLC25A15, MUC20, MMRN2, SUCLG1, GRID2, PHKG1, CYP51A1, FGF18, HTRA4, BCO2
Column: Table1.XLSX-Supplement_Table_1-Unnamed_111
Caption: Click here for additional data file

Genes (11): GSTO2, CYP7A1, GRID2, MUC21, MXRA5, HYAL1, FGF19, TNFAIP6, SURF1, PHKG2, SLC25A2
Column: Table1.XLSX-Supplement_Table_1-Unnamed_112
Caption: Click here for additional data file

Genes (11): MUC22, CYP7B1, NDNF, TRAP1, OTC, HYAL2, HDAC1, MMAA, FGF2, PRPS1, IFNL2
Column: Table1.XLSX-Supplement_Table_1-Unnamed_113
Caption: Click here for additional data file

Genes (11): CYP8B1, PRPS2, NELL1, FGF20, MMAB, DAO, HYAL3, BMP1, UCP1, MUC3A, HDAC6
Column: Table1.XLSX-Supplement_Table_1-Unnamed_114
Caption: Click here for additional data file

Genes (11): HYAL4, PRPS1L1, HGS, NMNAT1, CYP2C8, NELL2, UCP2, DDO, FGF21, IL12RB1, MUC4
Column: Table1.XLSX-Supplement_Table_1-Unnamed_115
Caption: Click here for additional data file

Genes (11): TNFAIP8, NMNAT2, PAH, FGF22, SLC25A27, NID1, HIF1A, PKLR, ITIH1, MUC5AC, CYP2C9
Column: Table1.XLSX-Supplement_Table_1-Unnamed_116
Caption: Click here for additional data file

Genes (11): PNPO, HSP90AB1, IL4R, PCBD1, CYP2C19, MUC5B, NID2, ITIH2, UQCRC1, LALBA, FGF23
Column: Table1.XLSX-Supplement_Table_1-Unnamed_117
Caption: Click here for additional data file

Genes (10): MUC6, RDH11, UQCRC2, LCT, TNFRSF6B, ITIH3, HSPA5, FGF3, PNMT, CYP4F2
Column: Table1.XLSX-Supplement_Table_1-Unnamed_118
Caption: Click here for additional data file

Genes (11): TIPE1, ITIH4, NPNT, MUC7, LUM, RFK, HSPA8, CYP4F3, UQCRB, FGF4, PAPSS1
Column: Table1.XLSX-Supplement_Table_1-Unnamed_119
Caption: Click here for additional data file

Genes (11): MUC8, CYP4F11, NTN1, ITIH5, GAA, FGF5, TNFRSF10B, HSPB8, THTPA, PYCR1, UQCRH
Column: Table1.XLSX-Supplement_Table_1-Unnamed_120
Caption: Click here for additional data file

Genes (11): NTN3, UQCRFS1, IFNG, MUCL1, AGRN, ITIH6, IFNL3, PRODH, MAN2B1, FGF6, CYP2J2
Column: Table1.XLSX-Supplement_Table_1-Unnamed_121
Caption: Click here for additional data file

Genes (11): PSMC5, CCL5, IKBKB, MAN2B2, KAZALD1, NTN4, FGF7, OVGP1, CYP11B1, LRP10, UQCRQ
Column: Table1.XLSX-Supplement_Table_1-Unnamed_122
Caption: Click here for additional data file

Genes (11): KNG1, UQCR10, IKBKE, CYP11B2, MAN2C1, PARM1, CXCL6, NTN5, FGF8, LRP8, PSMA8
Column: Table1.XLSX-Supplement_Table_1-Unnamed_123
Caption: Click here for additional data file

Genes (11): SLC25A11, NTNG1, NMNAT3, ALDH4A1, PLXDC1, KY, FGF9, CYP21A2, IL24, CXCL1, UQCR11
Column: Table1.XLSX-Supplement_Table_1-Unnamed_124
Caption: Click here for additional data file

Genes (11): FGFBP1, PLXDC2, CPT1A, OCA2, MANBA, P3H1, NTNG2, ACAD9, CCR3, PPCS, IRGM
Column: Table1.XLSX-Supplement_Table_1-Unnamed_125
Caption: Click here for additional data file

Genes (11): MDH1, FGFBP2, PLXNA1, TPK1, ITGA3, TNFSF11, P3H2, OIT3, CPT2, RPS4Y2, NDUFAF4
Column: Table1.XLSX-Supplement_Table_1-Unnamed_126
Caption: Click here for additional data file

Genes (11): SLC6A7, OTOG, NUBPL, P3H3, VKORC1, CSF1R, CYP17A1, MDH2, FGFBP3, ITGA6, PLXNA2
Column: Table1.XLSX-Supplement_Table_1-Unnamed_127
Caption: Click here for additional data file

Genes (11): ITGB1, NDUFB11, SLC6A8, IL21, MGAM, PLXNA3, VEGFD, LOX, PPCDC, CPT1B, OTOL1
Column: Table1.XLSX-Supplement_Table_1-Unnamed_128
Caption: Click here for additional data file

Genes (11): COX18, IL1RAP, SLC6A11, LOXL1, CYP19A1, OGN, FLAD1, PLXNA4, PAPLN, FLG, ITGB4
Column: Table1.XLSX-Supplement_Table_1-Unnamed_129
Caption: Click here for additional data file

Genes (11): LOXL2, ABCC5, TACO1, MED17, NADSYN1, PCOLCE, FLG2, SLC6A12, IL12RB2, PLXNB1, ITPR1
Column: Table1.XLSX-Supplement_Table_1-Unnamed_130
Caption: Click here for additional data file

Genes (11): LDHAL6A, CCL1, FPGS, PCOLCE2, PLXNB2, FLT3LG, AHCY, MED7, LOXL3, NUP107, RUBCN
Column: Table1.XLSX-Supplement_Table_1-Unnamed_131
Caption: Click here for additional data file

Genes (11): SPTLC3, PLXNB3, NUP153, POMZP3, NDUFA11, AASDHPPT, IL17RA, SECISBP2, FRZB, ATG13, LOXL4
Column: Table1.XLSX-Supplement_Table_1-Unnamed_132
Caption: Click here for additional data file

Genes (11): LPA, EEFSEC, FITM2, POSTN, SLC19A3, ECSIT, CCR1, NUP214, PLXNC1, FST, ATG14
Column: Table1.XLSX-Supplement_Table_1-Unnamed_133
Caption: Click here for additional data file

Genes (11): KIF5B, IL1RN, SLC9A1, NDUFAF3, SLC46A1, PXDN, PHGDH, FSTL1, MASP1, PLXND1, CCN2
Column: Table1.XLSX-Supplement_Table_1-Unnamed_134
Caption: Click here for additional data file

Genes (11): COX16, FSTL3, KLHL24, MASP2, OPRPN, CYP2R1, PSPH, PCYT1A, NUP37, PXDNL, TNFRSF11B
Column: Table1.XLSX-Supplement_Table_1-Unnamed_135
Caption: Click here for additional data file

Genes (11): REG1A, NAXE, COX19, PSAT1, PCYT1B, MEP1A, NUP43, LAMP1, RELN, GDF1, TNFRSF14
Column: Table1.XLSX-Supplement_Table_1-Unnamed_136
Caption: Click here for additional data file

Genes (11): GDF10, COQ10A, SLC5A5, REG1B, LAMP2, NUP50, IL13, ALDH1L2, MID1IP1, MEP1B, RSPO1
Column: Table1.XLSX-Supplement_Table_1-Unnamed_137
Caption: Click here for additional data file

Genes (11): REG3A, COQ10B, MMADHC, IL2RB, NUP62, MMP1, ALDH7A1, RSPO2, AANAT, GDF11, MAP1LC3A
Column: Table1.XLSX-Supplement_Table_1-Unnamed_138
Caption: Click here for additional data file

Genes (11): MMP10, RSPO3, MAP1LC3B, PIPOX, NUP88, CD320, D2HGDH, DAB1, REG3G, BMP8B, GDF15
Column: Table1.XLSX-Supplement_Table_1-Unnamed_139
Caption: Click here for additional data file

Genes (11): OMD, GNPAT, ADHFE1, RSPO4, GDF2, CCL2, MMP11, REG4, AGMAT, CTRB2, MAP1LC3C
Column: Table1.XLSX-Supplement_Table_1-Unnamed_140
Caption: Click here for additional data file

Genes (11): IL24, MMP12, SDC1, L2HGDH, SRM, PPP2CA, MAP2K7, SBSPON, CUBN, MLYCD, GDF3
Column: Table1.XLSX-Supplement_Table_1-Unnamed_141
Caption: Click here for additional data file

Genes (11): MAPK1, SMS, DECR1, PPP2CB, GDF5, NDUFAF2, IL18RAP, SLIT1, DHFR2, MMP13, SDC2
Column: Table1.XLSX-Supplement_Table_1-Unnamed_142
Caption: Click here for additional data file

Genes (11): DGAT1, GPC2, SDC3, MMP14, TGFBI, HSPG2, MAPK3, AGXT, GDF6, SLIT2, TMEM126B
Column: Table1.XLSX-Supplement_Table_1-Unnamed_143
Caption: Click here for additional data file

Genes (11): MAPK8, ALDH3B1, PDPR, SQOR, TNFSF10, SDC4, GPIHBP1, GDF7, SLIT3, ACAN, MMP15
Column: Table1.XLSX-Supplement_Table_1-Unnamed_144
Caption: Click here for additional data file

Genes (11): MMP16, GDF9, SMOC1, TNFRSF11A, NCAN, SUOX, MAPK8IP1, SEMA3A, ALDH3B2, LMBRD1, SLC25A14
Column: Table1.XLSX-Supplement_Table_1-Unnamed_145
Caption: Click here for additional data file

Genes (11): GDNF, HSD17B1, SMOC2, SEMA3B, MAPK9, CXCL5, MMACHC, MMP17, DARS1, VCAN, UCP3
Column: Table1.XLSX-Supplement_Table_1-Unnamed_146
Caption: Click here for additional data file

Genes (11): HSD17B2, MOCOS, IL5RA, EPRS1, MBTPS2, SNED1, ETFDH, MMP19, SEMA3C, GH1, PGK1
Column: Table1.XLSX-Supplement_Table_1-Unnamed_147
Caption: Click here for additional data file

Genes (11): TNFSF9, HSD17B3, HAGH, GH2, NFS1, MLST8, SPARC, IARS1, MMP2, PGK2, SEMA3D
Column: Table1.XLSX-Supplement_Table_1-Unnamed_148
Caption: Click here for additional data file

Genes (10): HSD17B4, SPARCL1, HBEGF, PGM1, MMP20, NUDT12, MTMR14, SEMA3E, IL36R, KARS1
Column: Table1.XLSX-Supplement_Table_1-Unnamed_149
Caption: Click here for additional data file

Genes (9): PARP10, HSD17B8, SEMA3F, SPON1, HCFC1, MTOR, MMP21, TNFRSF13C, BGN
Column: Table1.XLSX-Supplement_Table_1-Unnamed_150
Caption: Click here for additional data file

Genes (9): HCFC2, MMP23B, MYC, PARP14, DHCR7, SPON2, SEMA3G, DCN, IL36G
Column: Table1.XLSX-Supplement_Table_1-Unnamed_151
Caption: Click here for additional data file

Genes (10): PARP16, HGF, PYGL, SEMA4A, IL15RA, CBR1, SPP1, MMP24, RARS1, NAF1
Column: Table1.XLSX-Supplement_Table_1-Unnamed_152
Caption: Click here for additional data file

Genes (9): SRPX, SEMA4B, HGFAC, DHCR24, TNFRSF21, NAMPT, MMP25, PYGM, PARP6
Column: Table1.XLSX-Supplement_Table_1-Unnamed_153
Caption: Click here for additional data file

Genes (10): SEMA4C, HHIP, HSD11B1, CXCL8, PYGB, PARP8, TDO2, MMP26, SRPX2, NBR1
Column: Table1.XLSX-Supplement_Table_1-Unnamed_154
Caption: Click here for additional data file

Genes (9): SEMA4D, PGAM1, IL22RA2, PDZD11, MMP27, HSD11B2, NCKAP1, SERINC3, HRNR
Column: Table1.XLSX-Supplement_Table_1-Unnamed_155
Caption: Click here for additional data file

Genes (10): EBP, SVEP1, NFE2L2, SERINC1, MMP28, PGAM2, TIPE2, IFNA1, SEMA4F, RFT1
Column: Table1.XLSX-Supplement_Table_1-Unnamed_156
Caption: Click here for additional data file

Genes (10): BPGM, MMP3, IFNA10, PLB1, ACAT1, TECTA, SEMA4G, NFKB1, IL18R1, HADHA
Column: Table1.XLSX-Supplement_Table_1-Unnamed_157
Caption: Click here for additional data file

Genes (10): SEMA5A, NAPRT, PCK1, TECTB, IFNLR1, HADHB, TST, NKX2-3, IFNA13, MMP7
Column: Table1.XLSX-Supplement_Table_1-Unnamed_158
Caption: Click here for additional data file

Genes (10): PCK2, NLRC4, MMP8, TMLHE, CXCR6, SLC22A13, SEMA5B, IFNA14, ECHS1, TGFBI
Column: Table1.XLSX-Supplement_Table_1-Unnamed_159
Caption: Click here for additional data file

Genes (10): IFNA16, NPC1, SEMA6A, THBS1, EHHADH, PAPSS1, MMP9, TXNRD1, UBIAD1, CCL3L3
Column: Table1.XLSX-Supplement_Table_1-Unnamed_160
Caption: Click here for additional data file

Genes (10): SEMA6B, PRELP, THBS2, IFNA17, NGLY1, VKORC1L1, TSHB, TNFRSF1A, ETNK1, NRG1
Column: Table1.XLSX-Supplement_Table_1-Unnamed_161
Caption: Click here for additional data file

Genes (10): NRG2, OGFOD1, THBS3, SEMA6C, PC, IL17RE, TYRP1, MTHFD2L, ETNK2, IFNA2
Column: Table1.XLSX-Supplement_Table_1-Unnamed_162
Caption: Click here for additional data file

Genes (10): SEMA6D, SLC5A8, RAE1, IFNA21, ELOVL1, THBS4, IFNGR2, DCT, NRG3, OGFOD2
Column: Table1.XLSX-Supplement_Table_1-Unnamed_163
Caption: Click here for additional data file

Genes (10): ELOVL2, RANBP2, P4HB, IFNA4, SEMA7A, IL17RC, P4HA1, NAXD, THSD4, TYR
Column: Table1.XLSX-Supplement_Table_1-Unnamed_164
Caption: Click here for additional data file

Genes (10): PSMD14, TIPE3, MTHFD1L, SFTA2, PRKN, TINAG, P4HA2, IFNA5, RPIA, ELOVL3
Column: Table1.XLSX-Supplement_Table_1-Unnamed_165
Caption: Click here for additional data file

Genes (9): TINAGL1, HACL2, PARP1, SLC26A1, IFNA6, P4HA3, NAGS, ACACA, ELOVL4
Column: Table1.XLSX-Supplement_Table_1-Unnamed_166
Caption: Click here for additional data file

Genes (10): HIBCH, P4HTM, SDC1, IFNA7, PANK1, TGFBRAP1, SFTPA1, TNC, MVD, PEA15
Column: Table1.XLSX-Supplement_Table_1-Unnamed_167
Caption: Click here for additional data file

Genes (10): MOCS1, TNFAIP6, IFNA8, AASS, SDC2, PAMR1, TM7SF2, CCL4L1, PELP1, SFTPA2
Column: Table1.XLSX-Supplement_Table_1-Unnamed_168
Caption: Click here for additional data file

Genes (9): PAPPA, SFTPB, CSF2RA, PEX14, TNN, SDC3, AADAT, SQLE, IFNB1
Column: Table1.XLSX-Supplement_Table_1-Unnamed_169
Caption: Click here for additional data file

Genes (9): LSS, SFTPC, TNR, NOCT, KMO, SDC4, IFNE, PEX3, PAPPA2
Column: Table1.XLSX-Supplement_Table_1-Unnamed_170
Caption: Click here for additional data file

Genes (9): TNXB, ST3GAL1, IFNG, SFTPD, PIK3C3, ACMSD, ESRRA, CCL26, PCSK5
Column: Table1.XLSX-Supplement_Table_1-Unnamed_171
Caption: Click here for additional data file

Genes (8): RPS10, PIK3R4, IFNK, FAAH, PCSK6, ST3GAL2, TSKU, TNFAIP1
Column: Table1.XLSX-Supplement_Table_1-Unnamed_172
Caption: Click here for additional data file

Genes (8): ST3GAL4, FABP4, RPS11, PINK1, IFNW1, CCRL2, PI3, TSPEAR
Column: Table1.XLSX-Supplement_Table_1-Unnamed_173
Caption: Click here for additional data file

Genes (8): IFNA10, VIT, ST3GAL3, PLAT, PPP1R15A, IGF1, RPS12, FABP7
Column: Table1.XLSX-Supplement_Table_1-Unnamed_174
Caption: Click here for additional data file

Genes (8): IGF2, SLC5A1, PLAU, RPS13, FABP5, TNFRSF17, VTN, PRKAB1
Column: Table1.XLSX-Supplement_Table_1-Unnamed_175
Caption: Click here for additional data file

Genes (8): VWA1, PLG, PRKAR1A, SLC5A2, IHH, RPS14, FABP3, IFNA13
Column: Table1.XLSX-Supplement_Table_1-Unnamed_176
Caption: Click here for additional data file

Genes (8): PLOD1, RPS15, IL20, FABP2, IL10, SLC5A3, PRKCD, VWA2
Column: Table1.XLSX-Supplement_Table_1-Unnamed_177
Caption: Click here for additional data file

Genes (8): IL11, IL18BP, VWA3A, FABP1, RPS16, PRKCQ, SLC5A4, PLOD2
Column: Table1.XLSX-Supplement_Table_1-Unnamed_178
Caption: Click here for additional data file

Genes (8): SGSH, VWA3B, PLOD3, FASN, PTEN, CCL3L1, RPS17, IL12A
Column: Table1.XLSX-Supplement_Table_1-Unnamed_179
Caption: Click here for additional data file

Genes (8): PTK6, TNFSF12-TNFSF13, SI, FDFT1, VWA5A, IL12B, RPS18, PRSS1
Column: Table1.XLSX-Supplement_Table_1-Unnamed_180
Caption: Click here for additional data file

Genes (8): FGF21, VWA5B1, RPS19, IL13, PRSS12, TALDO1, RAB11A, IL5
Column: Table1.XLSX-Supplement_Table_1-Unnamed_181
Caption: Click here for additional data file

Genes (8): RPS15A, ALOX5AP, RAB1A, IL15, IL23R, PRSS2, VWA5B2, TKT
Column: Table1.XLSX-Supplement_Table_1-Unnamed_182
Caption: Click here for additional data file

Genes (8): IL26, TPR, PRSS3, FDPS, IL16, RPS2, VWA7, RAB24
Column: Table1.XLSX-Supplement_Table_1-Unnamed_183
Caption: Click here for additional data file

Genes (8): PZP, TREH, TNF, IL17A, INTS14, RAB33B, CIDEC, RPS20
Column: Table1.XLSX-Supplement_Table_1-Unnamed_184
Caption: Click here for additional data file

Genes (8): SERPINA1, FURIN, IL17B, RAB5A, VWCE, SLC25A1, TGFA, RPS21
Column: Table1.XLSX-Supplement_Table_1-Unnamed_185
Caption: Click here for additional data file

Genes (8): NUP155, SERPINA10, CSF2, KDSR, RAB7A, VWDE, RPS23, IL17C
Column: Table1.XLSX-Supplement_Table_1-Unnamed_186
Caption: Click here for additional data file

Genes (8): VWF, FYN, IL38, RAC1, SERPINA11, RPS27A, RPS24, IL17D
Column: Table1.XLSX-Supplement_Table_1-Unnamed_187
Caption: Click here for additional data file

Genes (8): CCN4, IL17F, CXCL17, PIKFYVE, SERPINA12, RPS25, UBA52, RAF1
Column: Table1.XLSX-Supplement_Table_1-Unnamed_188
Caption: Click here for additional data file

Genes (8): CCN5, IL18, RB1, RPS26, G0S2, SERPINA2, TNFSF13, CHIA
Column: Table1.XLSX-Supplement_Table_1-Unnamed_189
Caption: Click here for additional data file

Genes (8): RPS27, SERPINA3, GALC, RB1CC1, IFNA4, IL19, CHIT1, CCN6
Column: Table1.XLSX-Supplement_Table_1-Unnamed_190
Caption: Click here for additional data file

Genes (8): ZP1, RPS27A, IL1A, RELA, GGPS1, SERPINA4, NUP133, IL37
Column: Table1.XLSX-Supplement_Table_1-Unnamed_191
Caption: Click here for additional data file

Genes (8): RPS28, SERPINA5, IL1B, NUP54, GGT1, IL12A, RGS19, ZP2
Column: Table1.XLSX-Supplement_Table_1-Unnamed_192
Caption: Click here for additional data file

Genes (8): SERPINA6, RPS29, IL38, ZP3, RHEB, IL7R, NUP58, GGT5
Column: Table1.XLSX-Supplement_Table_1-Unnamed_193
Caption: Click here for additional data file

Genes (8): IL36RN, IFNA1, GK2, RPE, RPS6KB1, SERPINA7, ZP4, RPS3
Column: Table1.XLSX-Supplement_Table_1-Unnamed_194
Caption: Click here for additional data file

Genes (8): ZPLD1, TPI1, GBA1, IL36A, IL1A, RPTOR, SERPINA9, FAU
Column: Table1.XLSX-Supplement_Table_1-Unnamed_195
Caption: Click here for additional data file

Genes (7): AGRN, CGA, SAR1A, IL4, IL37, RPS3A, SERPINB1
Column: Table1.XLSX-Supplement_Table_1-Unnamed_196
Caption: Click here for additional data file

Genes (7): IL36B, RPS4X, DCXR, SERPINB10, GLIPR1, SERPINA1, IL2
Column: Table1.XLSX-Supplement_Table_1-Unnamed_197
Caption: Click here for additional data file

Genes (7): RPS4Y1, IL36G, GK, SERPINB11, EPM2A, SESN2, CCL22
Column: Table1.XLSX-Supplement_Table_1-Unnamed_198
Caption: Click here for additional data file

Genes (7): RPS5, GLTP, SERPINB12, CSF3R, SH3GLB1, IL1RN, CEMIP
Column: Table1.XLSX-Supplement_Table_1-Unnamed_199
Caption: Click here for additional data file

Genes (7): IL2, SIRT1, GPD1, IL10, SERPINB13, NUP205, RPS6
Column: Table1.XLSX-Supplement_Table_1-Unnamed_200
Caption: Click here for additional data file

Genes (7): RPS7, IFNK, SERPINB2, SIRT2, GPD2, IL20, NHLRC1
Column: Table1.XLSX-Supplement_Table_1-Unnamed_201
Caption: Click here for additional data file

Genes (7): RPS8, NUP93, SPHK1, TGFB2, PNPLA4, SERPINB3, IL22
Column: Table1.XLSX-Supplement_Table_1-Unnamed_202
Caption: Click here for additional data file

Genes (7): IL1R2, GPX1, NUP98, SERPINB4, SPNS1, IL23A, RPS9
Column: Table1.XLSX-Supplement_Table_1-Unnamed_203
Caption: Click here for additional data file

Genes (7): SQSTM1, IL24, SERPINB5, IL1B, GPX2, RPSA, BCAN
Column: Table1.XLSX-Supplement_Table_1-Unnamed_204
Caption: Click here for additional data file

Genes (7): IL17F, IL25, GPX4, RPLP0, ST13, SLC45A3, SERPINB6
Column: Table1.XLSX-Supplement_Table_1-Unnamed_205
Caption: Click here for additional data file

Genes (7): TECR, IL27RA, SERPINB7, STAB2, IL26, STK11, RPLP1
Column: Table1.XLSX-Supplement_Table_1-Unnamed_206
Caption: Click here for additional data file

Genes (7): RPLP2, IL3, SEH1L, SERPINB8, TBK1, HAO2, IL15
Column: Table1.XLSX-Supplement_Table_1-Unnamed_207
Caption: Click here for additional data file

Genes (7): HADH, TM9SF1, ST3GAL6, TNFSF8, SERPINB9, IL34, RPL10
Column: Table1.XLSX-Supplement_Table_1-Unnamed_208
Caption: Click here for additional data file

Genes (7): ALAS1, IL36B, SERPINC1, NUP42, RPL10A, IL4, VMP1
Column: Table1.XLSX-Supplement_Table_1-Unnamed_209
Caption: Click here for additional data file

Genes (7): RPL11, XCL1, IL5, HEXA, NUP85, TMEM74, SERPIND1
Column: Table1.XLSX-Supplement_Table_1-Unnamed_210
Caption: Click here for additional data file

Genes (7): NUP35, SERPINE1, CXCL16, TNFSF10, IL6, HEXB, RPL12
Column: Table1.XLSX-Supplement_Table_1-Unnamed_211
Caption: Click here for additional data file

Genes (7): HMGCS2, RPL13, SERPINE2, TNFRSF19, ADPGK, TP53, IL7
Column: Table1.XLSX-Supplement_Table_1-Unnamed_212
Caption: Click here for additional data file

Genes (7): IL3, TP53INP2, RPL13A, IL9, B3GNT4, HMGCS1, SERPINE3
Column: Table1.XLSX-Supplement_Table_1-Unnamed_213
Caption: Click here for additional data file

Genes (7): TP63, B3GNT7, RPL14, SERPINF1, HACL1, INHA, CCL3
Column: Table1.XLSX-Supplement_Table_1-Unnamed_214
Caption: Click here for additional data file

Genes (7): RPL15, IFNA2, TP73, B3GALT6, PLAAT5, INHBA, SERPINF2
Column: Table1.XLSX-Supplement_Table_1-Unnamed_215
Caption: Click here for additional data file

Genes (7): RPL17, CSGALNACT1, TSC1, PLAAT1, SERPING1, INHBB, BMPR1B
Column: Table1.XLSX-Supplement_Table_1-Unnamed_216
Caption: Click here for additional data file

Genes (7): INHBC, TSC2, IFNA21, SERPINH1, CSGALNACT2, PLAAT2, RPL18
Column: Table1.XLSX-Supplement_Table_1-Unnamed_217
Caption: Click here for additional data file

Genes (7): PLAAT3, RPL18A, TNFSF18, SERPINI1, INHBE, TUSC1, CHPF2
Column: Table1.XLSX-Supplement_Table_1-Unnamed_218
Caption: Click here for additional data file

Genes (7): EPHX2, SERPINI2, RPL19, ULK1, CCL8, INS, CHSY1
Column: Table1.XLSX-Supplement_Table_1-Unnamed_219
Caption: Click here for additional data file

Genes (7): IL17RB, INS-IGF2, SLPI, CHPF, IDH1, RPL21, ULK2
Column: Table1.XLSX-Supplement_Table_1-Unnamed_220
Caption: Click here for additional data file

Genes (7): ULK3, INSL3, RPL22, CHSY3, SPAM1, TNFRSF25, IDI1
Column: Table1.XLSX-Supplement_Table_1-Unnamed_221
Caption: Click here for additional data file

Genes (7): ST14, IDI2, INSL5, IL22, USP10, RPL23, CHST1
Column: Table1.XLSX-Supplement_Table_1-Unnamed_222
Caption: Click here for additional data file

Genes (7): UVRAG, INSL6, CHST2, SULF1, IL10RB, RPL23A, FABP6
Column: Table1.XLSX-Supplement_Table_1-Unnamed_223
Caption: Click here for additional data file

Genes (7): SULF2, VAMP3, IFNAR2, RPL24, ISM1, CHST3, KPNB1
Column: Table1.XLSX-Supplement_Table_1-Unnamed_224
Caption: Click here for additional data file

Genes (7): VAMP7, RPL26, ISM2, CHST5, INSIG1, CCL18, TGM1
Column: Table1.XLSX-Supplement_Table_1-Unnamed_225
Caption: Click here for additional data file

Genes (7): PRKACA, IFNA16, RPL26L1, VEGFA, CHST6, KITLG, TGM2
Column: Table1.XLSX-Supplement_Table_1-Unnamed_226
Caption: Click here for additional data file

Genes (7): LEFTY1, PRKACB, CSF2RB, WDFY3, CHST7, TGM3, RPL27
Column: Table1.XLSX-Supplement_Table_1-Unnamed_227
Caption: Click here for additional data file

Genes (7): PRKACG, CHST9, LEFTY2, TGM4, IL36A, RPL27A, WDR45
Column: Table1.XLSX-Supplement_Table_1-Unnamed_228
Caption: Click here for additional data file

Genes (7): RPL28, TNFAIP3, CSNK1G2, WDR45B, TGM5, LEP, CHST11
Column: Table1.XLSX-Supplement_Table_1-Unnamed_229
Caption: Click here for additional data file

Genes (7): WIPI1, CHST12, IL13RA2, LIF, RPL29, TGM6, CSNK2A2
Column: Table1.XLSX-Supplement_Table_1-Unnamed_230
Caption: Click here for additional data file

Genes (7): LTA, CSNK2B, CHST13, IL13RA1, WIPI2, TGM7, RPL3
Column: Table1.XLSX-Supplement_Table_1-Unnamed_231
Caption: Click here for additional data file

Genes (7): CHST14, TIMP1, CCR9, GPCPD1, LTB, RPL3L, ZFYVE1
Column: Table1.XLSX-Supplement_Table_1-Unnamed_232
Caption: Click here for additional data file

Genes (6): TIMP2, CSPG4, TNFRSF10A, MDK, CHKB, RPL30
Column: Table1.XLSX-Supplement_Table_1-Unnamed_233
Caption: Click here for additional data file

Genes (6): MEGF10, IFNA7, CSPG5, TIMP3, CHKA, RPL31
Column: Table1.XLSX-Supplement_Table_1-Unnamed_234
Caption: Click here for additional data file

Genes (6): RPL32, MEGF11, TIMP4, DSEL, MVK, IFNW1
Column: Table1.XLSX-Supplement_Table_1-Unnamed_235
Caption: Click here for additional data file

Genes (6): TLL1, DSE, XCL2, RPL34, MEGF6, PRKD1
Column: Table1.XLSX-Supplement_Table_1-Unnamed_236
Caption: Click here for additional data file

Genes (6): PRKD3, MEGF8, GLB1L, TNFSF14, TLL2, RPL35
Column: Table1.XLSX-Supplement_Table_1-Unnamed_237
Caption: Click here for additional data file

Genes (6): TMPRSS15, MEGF9, GLYCTK, RPL35A, PRKD2, CCR2
Column: Table1.XLSX-Supplement_Table_1-Unnamed_238
Caption: Click here for additional data file

Genes (5): GPC2, BMP15, MST1, PTGR1, RPL36
Column: Table1.XLSX-Supplement_Table_1-Unnamed_239
Caption: Click here for additional data file

Genes (5): HS6ST2, RPL38, TGFBR1, SPTLC1, NGF
Column: Table1.XLSX-Supplement_Table_1-Unnamed_242
Caption: Click here for additional data file

Genes (5): RPL39, SPTLC2, IFNA5, NODAL, HS6ST3
Column: Table1.XLSX-Supplement_Table_1-Unnamed_243
Caption: Click here for additional data file

Genes (5): NRG1, HGSNAT, BMP7, RPL4, ACSL1
Column: Table1.XLSX-Supplement_Table_1-Unnamed_244
Caption: Click here for additional data file

Genes (5): UBA52, NRG2, HPSE2, IFNA14, ACSL3
Column: Table1.XLSX-Supplement_Table_1-Unnamed_245
Caption: Click here for additional data file

Genes (5): NRG3, ACSL4, RPL41, HPSE, IL20RB
Column: Table1.XLSX-Supplement_Table_1-Unnamed_246
Caption: Click here for additional data file

Genes (5): IL10RA, ACSL5, RPL36A, NRG4, HS2ST1
Column: Table1.XLSX-Supplement_Table_1-Unnamed_247
Caption: Click here for additional data file

Genes (5): RPL5, NRTN, IFNA17, ACSL6, HYAL1
Column: Table1.XLSX-Supplement_Table_1-Unnamed_248
Caption: Click here for additional data file

Genes (5): LDLR, HYAL3, CCR6, NTF3, RPL6
Column: Table1.XLSX-Supplement_Table_1-Unnamed_249
Caption: Click here for additional data file

Genes (5): TGFB3, RPL7, LYVE1, NTF4, VLDLR
Column: Table1.XLSX-Supplement_Table_1-Unnamed_250
Caption: Click here for additional data file

Genes (5): RPL7A, CCL15, NDST3, LIPA, OSM
Column: Table1.XLSX-Supplement_Table_1-Unnamed_251
Caption: Click here for additional data file

Genes (5): NDST4, RPL8, PNLIPRP1, PDGFA, CCL4
Column: Table1.XLSX-Supplement_Table_1-Unnamed_252
Caption: Click here for additional data file

Genes (5): RPL9, LIPG, PDGFB, CCL27, NUP188
Column: Table1.XLSX-Supplement_Table_1-Unnamed_253
Caption: Click here for additional data file

Genes (5): PDGFC, AUH, HS3ST1, TNFRSF13B, LIPF
Column: Table1.XLSX-Supplement_Table_1-Unnamed_254
Caption: Click here for additional data file

Genes (5): TNFAIP2, HS3ST2, PSMC1, PDGFD, LIPC
Column: Table1.XLSX-Supplement_Table_1-Unnamed_255
Caption: Click here for additional data file

Genes (5): PF4, LPL, PSMC4, HS3ST3A1, IL31
Column: Table1.XLSX-Supplement_Table_1-Unnamed_256
Caption: Click here for additional data file

Genes (5): HS3ST3B1, IL17A, PNLIP, PSMC2, PF4V1
Column: Table1.XLSX-Supplement_Table_1-Unnamed_257
Caption: Click here for additional data file

Genes (5): LIPE, TNFSF15, PSMC3, HS3ST4, PGF
Column: Table1.XLSX-Supplement_Table_1-Unnamed_258
Caption: Click here for additional data file

Genes (5): PSMC6, HS3ST5, PIK3IP1, CCL19, LTA4H
Column: Table1.XLSX-Supplement_Table_1-Unnamed_259
Caption: Click here for additional data file

Genes (5): PPBP, IFNA6, ALOX15, PSMA1, HS3ST6
Column: Table1.XLSX-Supplement_Table_1-Unnamed_260
Caption: Click here for additional data file

Genes (5): PGM2, ALOX5, PSMA2, PRL, IL9
Column: Table1.XLSX-Supplement_Table_1-Unnamed_261
Caption: Click here for additional data file

Genes (27): ITGB1, ITGB6, ITGB7, ITGB4, ITGB5, ITGA10, ITGA2, ITGAX, ITGA6, ITGAV, ITGA11, ITGA7, ITGAE, ITGA5, ITGAL, ITGB8, ITGB3, ITGA2B, ITGA8, ITGA3, HSPG2, ITGAD, ITGAM, ITGA9, ITGB2, ITGA4, ITGA1
Column: Table3.XLSX-工作表1-Supplement_Table_5_Expression_difference_of_CCN-related_integrins_in_LGG_vs_cerebral_cortex
Caption: Click here for additional data file

Paper: PMC9800986 (part 2 of 2)
